Paper: PMC12294388
Gene lists read by software from the paper's tables and supplementary files (Rummagene). Names were converted to human gene symbols, whatever the organism studied; row order is not kept.

Column: genes-16-00798.nxml-Table_2-Gene
Genes (7): ANKRD26 SRP72 CEBPA ETV6 GATA2 DDX41 RUNX1
